Paper: PMC8763401
Gene lists read by software from the paper's tables and supplementary files (Rummagene). Names were converted to human gene symbols, whatever the organism studied; row order is not kept.

Column: elife-68832-supp1.xlsx-S3-Unnamed_11
Caption: Supplementary Tables 1–10
Genes (132): ABCB1, COQ8B, MYLK, RAF1, MTOR, ATM, OPRK1, BRAF, PARP1, FNTA, ATAD5, CNR1, GABRA1, RPL3, HSP90AA1, MDM2, PRKACA, PTPN1, RORC, MME, PIK3CA, HPRT1, GCK, ALDH7A1, PDE5A, EGFR, GSK3B, AURKA, RPS6KA3, HMGCR, KCNH2, PDPK1, HIF1A, LRRK2, SLC8A1, DDR1, MAPK7, TOP1, CEL, ACHE, FAAH, AURKB, HTR1B, ACO1, CYP2C19, TGFBR1, HDAC7, PSMB1, MIF, NPM1, CAMK2A, TSHR, TRPV1, CHRM5, PGR, TYR, TOP2A, AR, ESR1, CHRNA7, CHRM1, MMP12, MAP2K1, CHRNA4, IDO1, PLK1, CDK1, PIK3CG, IMPA1, GRIN1, PTGS2, SRC, ATP2A1, DDC, AKR1C3, MAPK8, ACTB, IGF1R, CDC25A, GBA1, SELP, BTK, CYP2B6, SNU13, CNR2, HDAC1, CACNA1C, JAK2, NAMPT, DRD1, PIM1, HTR2A, IKBKB, PRKCA, USP2, GAST, ADORA1, HTR4, CCND1, ABCA1, ORAI1, PTGS1, NR1H2, MAP3K1, PRKDC, DRD2, ABL1, SYK, ATP1A1, ACTA1, ATP5F1A, HSPA1A, ACACA, HDAC6, CLK1, NAE1, APEX1, TUBB, PPARG, CHEK1, ALOX15, CSNK1E, TUBA1A, RPS2, ADRA1B, EHMT1, HRH1, HDAC8, PTGIR, PIK3CD, HPGDS, TTK

Column: elife-68832-supp1.xlsx-S4-Function_-_less_gene_-_better_IR
Caption: Supplementary Tables 1–10
Genes (42): CSNK1A1, TARDBP, MGLL, PIK3C2A, CDK7, PIP4K2C, NEK2, SMARCA4, HNF4A, ROCK2, PSMA8, DYRK1A, PRKCQ, RORC, RHOA, PPARD, SMAD3, RARA, IL1B, PSMB8, MAPK8, PSIP1, FYN, ABCC3, PRKCB, CSNK1A1L, RPTOR, HIPK1, FUS, EPHA2, IFNB1, ABCC4, ATP5F1A, PLAU, CDK5, LRRK2, MLLT3, PIK3CA, EHMT2, YES1, FGFR3, KEAP1

Column: elife-68832-supp1.xlsx-S4-Function_-_more_gene_-_better_IR
Caption: Supplementary Tables 1–10
Genes (27): CDC7, WEE1, ADCY3, HSPA8, ABCC1, NPSR1, ADORA2A, APP, IFNG, PRKCH, AURKB, CDK16, CIT, GLS, TP53, MAP2K2, RIOK2, PRKCA, TBK1, GAK, DDR1, TTK, TTR, PLK1, HSPB1, FLT1, CDK19

Column: elife-68832-supp1.xlsx-S6-Protein_Targets
Caption: Supplementary Tables 1–10
Genes (25): ERBB3, MAP3K19, STK10, EPHA8, MAP2K5, IRAK1, ABL1, EPHA2, AURKB, EPHA5, PLK4, ERBB4, STK24, MAP4K3, ABL2, AURKA, EGFR, EPHA3, LCK, BLK, EPHB6, ERBB2, STK26, MAP4K5, GAK

Column: elife-68832-supp1.xlsx-S8-Assay
Caption: Supplementary Tables 1–10
Genes (200): PLK4, PNP, EPHB6, ERBB2, SLC7A5, SVOP, PDGFRB, CSMD3, SIK2, FGFR3, YES1, IRAK3, GPR25, MERTK, SRC, ADGRV1, ERBB3, ABL1, DENND4B, MAP3K7, EPHA10, EPHA3, JAK2, GALR2, CREBBP, OPRD1, PTGIR, SLC34A2, GRM4, TYRO3, DMBT1, ARAF, TRHR, CHRM4, LPAR5, SLC24A2, AXL, EPHA7, ERBB4, ADGRD2, EPHA8, LPO, GABBR1, COG6, MINK1, AGRN, EPHA6, LMBRD1, TIE1, DAPK3, PIGN, C5AR2, MAP4K2, LCK, MAL, JAK3, HCK, SLC71A2, SCN4A, GPR6, TNIK, TEK, LTB4R2, FLT3, METTL25B, ADRB1, LRRK2, HTR3A, ADORA2B, MUC5AC, TNK1, GPR146, HTR3D, ENTPD7, CACNA1C, ALK, NPBWR1, CNIH4, PTK6, MLNR, HIPK4, HAS1, GLP1R, CA14, PTK2B, RET, OR2F2, BDKRB1, SLC26A1, OR5M11, MAP2K5, LTK, SLC14A2, BLK, SERPINE1, MUC16, LYN, KCP, ABL2, KCNH6, GRM8, SLC26A11, NTSR2, KIT, FPR3, POMT1, EGFR, OR10J1, EP300, CHRM3, OR5C1, HTR2A, ATP13A2, SLC22A3, KDM2A, USH2A, RNF145, ADRA1B, DDR1, PKHD1L1, P2RY4, AURKB, MBOAT2, MAP2K1, PDGFRA, HTR1D, HTR6, ADGRG4, SORL1, GRM2, PIEZO2, ZBED6, NTRK3, RAF1, SLC46A1, FRK, HRH1, F2R, MAP4K5, CD84, FYN, STK10, NPC1, DDR2, CIT, CCKBR, MT-ND5, DPP4, PIGB, ABCC1, MUC17, MC1R, PTGER1, KISS1R, AR, COL7A1, EPHB4, SLK, RXFP2, IRAK1, MAP4K1, OR5D14, FLT1, OR6V1, CACNA1F, OR52K2, MT-CYB, SLC6A4, EPHA5, CSF1R, PSG8, MAP3K19, GPR101, RIPK2, MAP4K4, SLC24A3, PROM2, MAPK9, FGFR2, MKNK1, CA13, BRAF, SLC35F4, MIEF2, PGAP6, PRRT4, S1PR2, VIPR2, OR13H1, KEAP1, FGR, GAK, AVPR2, NLK, AURKC, SLC5A11, OR52L1, NTSR1, HRH3, GHSR
